Gene lists read by software from the paper's tables and supplementary files (Rummagene). Names were converted to human gene symbols, whatever the organism studied; row order is not kept.

Genes (42): AGAP3, ANKFN1, CD37, CDC42BPA, CNTNAP3, CPEB2, CTIF, DCHS2, DNAH10, DST, ENKD1, FAM124B, FOCAD, FRMPD4, HECTD4, HS3ST6, ICA1, KRT84, LRP3, MAP3K13, MRPS12, MYO1G, NINJ1, OLFML1, PEPD, PSD, RYR2, SATB1, SGPP2, SH3RF3, SHKBP1, SKIC3, SLC25A34, SPTBN4, SYCE3, SZT2, TMEM114, TMEM38B, TPP2, TRAPPC8, TRAPPC9, ZNF423
Column: srep46112-s3.xls-S3-HGNC_ID
Caption: Supplementary Information

Paper: PMC5384230
